Paper: PMC4394021
Gene lists read by software from the paper's tables and supplementary files (Rummagene). Names were converted to human gene symbols, whatever the organism studied; row order is not kept.

Column: v1.xml-Table_1-Gene
Genes (17): AGBL1 APBB1 C1orf21 CDC14A DGKI ENTREP2 ERP44 FNDC3B GK IGFBP1 KIAA1671 LATS2 NBEA PSMC1 PTPRT SPTLC3 ZNF385D
